Paper: PMC8719164 (part 3 of 4)
Source: Rummagene, which extracts columns of genes from supplementary tables. Genes are given as human symbols even where the study used another organism, and not in the table's order.

Column: DataSheet2.xlsx-Pre_vs_post_adipogenesis-Unnamed_1
Caption: Click here for additional data file
Genes (2186): SRSF9, RPL19, EFNB2, KRT18, PDLIM2, PAWR, NREP, DNM1L, FBLN5, SGCE, RDH5, FN1, TNC, CORO1C, SCN3A, POLR1G, TXNL1, NSD2, CAMK2D, PGRMC2, PDAP1, EIF4B, SESN2, ZBTB16, TIMM10, RNPEP, EHD4, RNASET2, AHRR, FKBP5, P3H2, LY6E, RPL29, HNRNPH1, RACK1, ADIRF, FXYD5, RPS26, ARF6, CES1, GUK1, TM4SF4, TFRC, NUAK1, EIF3F, ACSL1, HDAC2, RPAIN, HPCAL1, AHI1, RPL10A, CDH6, GOLGA5, RPL14, COPRS, TANGO6, RPL37, UBE2C, NGF, TMSB10, TMEM43, DPH5, EIF4G1, MBOAT7, FSCN1, WNK1, FHL1, ANXA5, DAPK3, APOD, AKAP12, RPS19, TMEM256, ACTG1, FAM107A, IWS1, TFDP2, UPF3A, PMM1, TPP1, ASS1, NTMT1, EIF5A, TRIOBP, CUTC, RPS27, CPA4, SMARCE1, BCAS2, IL1R1, PRPF40A, PNRC1, UBE2E2, EHBP1L1, LHX9, OSBPL5, UXS1, SESN3, COLEC12, GAS6, KCNK3, SELENOW, CACYBP, PAPPA, CCDC80, DSEL, MAP1B, RPL18, ACAT2, PSMC3, ZMAT3, OLFML3, SPOCD1, HDDC2, NAP1L1, DPP7, HDGF, PALLD, IL1R2, SLC7A11, TUFT1, PHC2, TFG, OSER1, PALS1, SNRPB, TRAPPC1, ACAN, SCO1, PLCB4, C12orf75, EDF1, COL12A1, SAA2, DHRS1, HDLBP, ABHD2, METTL26, LDHA, RNH1, CMPK1, STK17A, LTV1, NEDD8, CFAP97, DYNC1I2, OSBPL9, EIF4EBP1, TNFRSF12A, DKK2, ACTB, DST, ALPK2, WDR43, UQCRB, ARPC1B, EPHA5, SLC14A1, NCOR1, COPE, TMEM147, SMARCA1, LMO7, CLIC1, PRKCI, EIF3M, NUMBL, MKX, RPL23, KPNB1, LTBP2, FIP1L1, TEAD4, ENPP1, BCL6, ZFP36L2, AKR1B1, MT1F, AKR1C2, ERP29, MFAP5, TBL1XR1, VAMP2, RTL8C, POP5, TMEM179B, TFAP2A, GREM2, SECTM1, EIF3J, RABGAP1, RAI14, ERRFI1, RAB34, ETHE1, TMEM243, ARMCX2, SLC35B3, LRP5, HLA-C, HSP90AA1, COL6A1, COL4A5, SACS, EIF2A, LUZP1, LAMA2, NUTF2, PYGL, ANKRD12, PSMG2, BCLAF1, SRP19, TRAM2, COL6A2, NPR3, RALGPS2, FKBP14, EMILIN1, GRN, MSN, MRPL19, PCOLCE2, HMGA1, HSPG2, ZNF148, PSMA5, S100A13, C1QTNF1, GBP3, PCOLCE, INHBB, SNAI2, EXT1, DPYSL3, SCUBE3, RPL7, GARRE1, RPS17, FLNC, MT1X, MAP2K2, RPL11, DDIT4, RPL36, EPN1, BRIP1, GREM1, SERTAD4, AMIGO2, PHB2, BGN, PLIN3, MT-CYB, HSPD1, IKBIP, MBNL2, SERPINE1, SLC39A13, SAT1, AMDHD2, CHMP1B, TMEM263, COL5A2, TMEM248, CHCHD10, TNS1, AHNAK2, NFIX, WSB2, GRAMD2B, RPL30, CSTB, GALE, FRMD4A, CERCAM, TADA3, DRAP1, SLC39A7, RPL13, CST3, RPL7A, TCEAL3, NANS, COL16A1, FTL, DDIT3, COX20, DRC11, SLC39A1, TUBB6, TRAF5, BSG, SLC2A10, PROS1, SH3BP4, PDE5A, PDK2, LAMB2, TPM3, PDIA5, HSPE1, HACD2, EIF1AX, PTOV1, ARFGAP3, AHCY, MRPS33, SMPDL3A, ENO1, SERAC1, MACF1, GNB2, PCBP4, RPS3A, CHPT1, GSDMD, TRIB3, GNS, COL4A1, EIF2AK2, CHST7, TANC1, SORBS3, DDAH2, ANKRD37, TP53I13, SH3D19, GPC6, NABP1, TAX1BP3, TK1, PKD2, NQO1, CTTN, PFDN4, PDE7B, RANBP1, TSC22D3, GNL3, TINAGL1, CRTAP, BBLN, YPEL2, LRRC42, KRTAP1-5, FLNA, IFI27L2, HADHA, MARCKSL1, CHMP2B, FKBP9, TUBB3, PCLAF, PTPN14, TNFAIP2, COX7A1, YBX3, LEPROT, GOLM2, GAPDH, HSD11B1, SUGCT, SLC8A1, HTRA1, FKBP3, MINDY2, TMTC1, HNRNPC, C1S, GCHFR, COPB2, SGMS2, CXCL12, KAZALD1, SMC4, RPS23, NUDT2, MAP4, RPL17, RORA, MCFD2, UBE2F, NTF3, GPD2, GOLGB1, ATP5MJ, WDR83OS, CAST, CAVIN3, MOK, CLEC3B, TBC1D2, BRK1, RGN, NID1, SRI, PNKD, POLR1D, TMBIM6, PDZD11, PRMT2, SH3GL1, ANKRD29, B4GALT2, AKAP9, PSMB6, ANKRD36C, GLIPR2, DUSP1, LRRC59, PTRHD1, SCG5, DLG1, ARHGDIA, PDGFRB, DNAJB6, ARMC9, C19orf53, LAMTOR1, PTPRF, CASP3, SMARCB1, CFL1, CKAP4, MYH9, FBXO17, IER3, GTF3A, ENC1, CHML, GORASP2, SLC38A1, HOXB2, RAB20, SQSTM1, ITSN1, PTS, FZD4, ACTN4, USP53, ADCY7, TCAF1, MITF, PTPRS, WASF3, ENOSF1, OLFML2B, ZFTRAF1, CLSTN1, IGFBP6, HMOX1, PDE4D, PDCL3, RALY, RAB2A, LDAF1, HSPA1A, MZT2B, AOX1, GPX7, NHERF2, SRGN, SERINC2, C1R, ATP5MC2, B4GALT5, SCD5, CDC37, CBLB, SELENOS, CDK7, TMEM219, CXCL1, SLC26A6, BMPR2, MLEC, LBP, MT-ND6, C11orf24, CDKN1A, GLS, SHISA4, ARSJ, SCN9A, PRUNE2, MICAL2, MRPL41, BIRC5, EID1, PTMS, KDELR3, GIPC1, CHMP4B, CDK2AP1, ANKRD30B, FBLN7, NTM, PAFAH1B1, TMEM106C, KLF15, EIF4EBP2, ANP32E, ARL1, BOK, GALNT15, HNRNPK, TNS3, PERP, DAP, CXCL2, SUMO2, SLC20A2, ADAM19, KDM5B, CFLAR, PTX3, UBC, CAMLG, LYPD1, CD81, EMP3, RCN3, TM4SF1, VMO1, GBP2, EEF1D, RAD23B, FRMD6, PAM, MMP7, HSPA8, PAFAH1B3, RTKN2, ALKBH7, TGFB1, ATP8B1, STEAP2, MCUB, PSG4, PLPP1, PID1, UBE2I, PON2, ERCC2, PLP2, DNAJC1, NPLOC4, ANTXR2, STC1, EVI2A, MRPL23, TPD52L1, NENF, CAP1, MYLK, SLC16A3, SEMA3C, HCFC1R1, CEP290, NT5E, SFXN1, BIN1, CUL4B, H2BC5, MMP14, SLC3A2, KMT5A, SLC12A8, RRBP1, ALDH1B1, MTCH1, ITM2B, ATP6V0E1, GMPPA, RGS4, RNF11, TNFAIP1, LMNA, RDX, DBN1, DPT, LOXL1, GDF6, RPP25L, CNN1, SPARC, CALU, NIPSNAP3A, NRP2, NEK6, GOLGA2, SDHAF3, RETSAT, SERTAD2, ZFHX3, VCP, PDIA3, ATP13A3, ARF4, CXCL3, RAB30, LSM7, GMPPB, NIPSNAP1, ALDH6A1, CKB, MYO1C, TGFBR3, NME4, MGAT1, SRPX, SCX, FOXO1, BEX3, REXO2, GLT8D2, C1orf198, TUBA1B, IRS2, SH3GLB1, ARL2BP, CDO1, MME, OSTC, EPB41L2, TNFRSF1A, ARHGEF10, FAU, SERPINE2, PDZRN3, EIF5AL1, FMO2, SLC25A3, ZNF365, SNX2, RPL13A, TIMP3, REV3L, SRPK1, CCAR1, GXYLT2, NPM3, SCP2, RNF5, CAPN1, NEXN, COL6A3, RAMP1, CAP2, SRF, TPBG, C1orf54, ENPP2, NFE2L2, RGS2, GSTM4, EIF3K, MEIS1, NDUFA13, CCDC92, ACTR3, TNFRSF19, ARCN1, MALT1, SBDS, SLC4A7, ARL4A, TEX264, P3H1, KTN1, MTSS1, PYCR1, NTN4, PHGDH, EGFR, MT-ND1, ADAM12, NAA10, PLAAT4, RPS15, KCNE4, ANKLE2, TMEM130, HDAC5, AKAP13, WNT5B, EWSR1, ATP6V1F, SH3PXD2B, HOMER3, ZNF706, ACE, DDR2, TOR1A, TBXAS1, CDC42BPA, ATP5MF, TPM2, COL14A1, EPS8L2, SRSF2, SAR1A, GLIPR1, ILK, TMEM200A, GALNT10, AIMP1, COMP, EIF1, GALNT2, CD164, KHDRBS1, GNPTG, PBDC1, HAS2, TCEA2, H3-3B, HNMT, ARHGAP29, TP53RK, ANKH, RPL37A, FKBP1A, IQGAP1, EZR, ARHGAP22, IRF2BPL, SERPINB1, LOXL3, TP53I11, CYB561, RPSA, AMOTL2, UQCC2, EPHA2, TNFRSF11B, PODN, ITGA1, PSG5, TLE5, FAM20A, PLAUR, TPST2, CAV1, EHBP1, RIN1, CYB5R3, ADCY4, MRPL33, ZBED3, BAALC, TMT1A, LASP1, FAH, PLAC9, RPL35, PCBD1, SLC4A4, DMPK, SHKBP1, HSD3B7, TPM1, COX4I1, ACKR1, CEBPB, FLOT1, AZI2, APOE, DBNL, SPCS1, EIF6, TRIP6, GPD1L, CCDC186, MAP9, PTP4A1, LSAMP, BNIP3, PTPRM, SNED1, ST13, TMED10, SOX4, SIX1, TGFB1I1, NECTIN2, PKN1, CRLF1, DACT1, DERL1, CCND1, MYL12B, ECI2, IER2, ARPC5, PGD, TAPBP, DRAM1, ATP5PO, SPIN1, TSPAN4, VKORC1, HAPLN3, NUCB2, CCL2, ELN, SYNJ2, ALDH18A1, ATP1B3, GBP1, DHCR24, MT1E, RAB8A, EMP1, PTGIR, VTI1B, UBA1, TJP1, HIGD1A, ALDOA, EBPL, RNASEH2B, CHMP6, EIF3L, RPS28, FZD2, B3GALNT1, ALDH1A3, PEA15, STARD10, MAOA, CISD1, THRB, FAM229B, SCAND1, MBP, ARL6IP4, BNC2, MSL3, ESYT1, ARF1, FST, SH3BGRL3, TUBA1A, CNTNAP3B, DOCK5, F3, SAP30, PACSIN3, EEF2, DHRS3, CLTB, BMP4, NEO1, TNIP3, CUTA, SCYL1, CRYAB, SKI, RPS4X, CDIPT, FOXRED2, FAM43A, KATNBL1, TMPO, RPL12, PROK1, KANK2, TRAPPC2L, RPL27A, INHBA, TWSG1, BCAT1, THBS3, DUT, PLOD2, PPARGC1A, LAMTOR4, RPL34, CFI, BASP1, AP2B1, SLC44A1, RPS27L, RBPJ, CSRP1, RBMS3, TRAPPC6A, RPL31, SAT2, TPMT, RPL5, DKK1, KLF6, CCDC88A, LIMK1, MRPL28, MAPK3, NDUFC1, GPX4, ZRANB2, COX7A2L, GDF5, SPTSSA, CMTM6, GOLGA3, GNB4, OAZ1, S1PR3, S100A4, CARD10, MBOAT2, PALM, BMP1, TRAK1, RPS6KA2, SMURF2, UBE2L3, NAV3, HIC1, YDJC, ARSG, RPL28, PFDN5, TRAF4, PIGP, INO80C, RPS20, NUP50, COMMD6, TTYH3, RPS10, FAM20C, PUS7L, TAB2, CASP6, APELA, ATP5MK, PRMT1, SLFN11, DSP, RHOA, MED10, MEGF6, LAMA4, SAMD9, MAN2A1, AKR1C1, ADAMTS12, TPT1, MAN1A1, PRDM2, HMGN1, GLRX, SMOC1, COL5A1, IFT25, TNFAIP8, STING1, CTSK, NHS, PLIN2, GNAS, EEF1E1, SUSD2, NAV1, ANGPTL2, ITGB1, PIK3R1, LIMCH1, REEP3, UBA6, MRPL21, PRXL2A, RPLP2, RRAS, ADAMTS6, SNRPD2, EIF3H, PPP1R12A, ECM1, PHLDB2, HYI, NFIA, CAMK1, FKBP11, CRIP1, COPB1, PAXX, RPS24, HOXC10, DAPK1, HMGN3, CAPZB, CNST, STX2, DAAM2, DDT, RPL27, ANXA2, RPS25, BCAP29, TFPI, IGF2, GPX1, COPS9, KIFC3, CTNND1, ROCK1, PGRMC1, PHYH, AK1, CALHM2, DAZAP2, MLLT11, RTF2, RARRES1, MT-ND3, TMEM38B, WIPI1, HEXB, SMCO4, ASXL1, TMEM50B, DEPP1, PRR16, RSL24D1, FAM114A1, CDC42EP3, NUCB1, DNAJA1, FAM177A1, HEG1, H4C3, DIAPH1, CALD1, MYADM, LOX, GADD45GIP1, RPS6, MRPS21, SCG2, TUBB, DSE, RNF181, RHEB, SORBS1, CTSZ, CALM1, CRIP2, SEC24D, JMJD1C, AFAP1, IFNGR2, DAB2, CISD3, UFSP2, ADAMTSL1, AVEN, PRR7, ATP6V1G1, ATG101, FKBP10, SKP2, RPL24, NDUFB9, MPRIP, FADS1, DDX5, KLF9, RPL18A, PSMB2, LGMN, SLIT2, FOSB, MEIS2, PF4, PGK1, IGFBP2, BAD, SSH2, RSF1, SHC1, SF3B5, SEMA5A, FGFR1, TMOD1, DAAM1, TMEM237, LIMA1, COMMD3, TTC14, NAGK, OAZ2, KLHDC2, MOSPD3, MET, PSMA4, TTPAL, DLC1, FARP1, NBL1, MT-CO2, NEU1, PDXDC1, IGFBP7, TAF10, LAMTOR5, CDC16, FBXL5, STC2, XRCC5, CCDC69, ITPR1, PFN1, UPP1, TBC1D19, NDUFAF8, APOL2, NEK10, MT-CO1, KRT8, CCDC28B, NFIB, SOCS5, NTRK2, LMO3, UXT, ALDH1L1, CFL2, LEPR, STMN1, LPAR1, UBL5, KITLG, ALDH2, LSM2, COL1A1, IFI44L, CRAT, FBN1, SLC7A8, CLPP, DERA, GALNT5, ATXN10, HNRNPD, SMC5, FCGRT, G6PD, CRABP2, AXL, XBP1, VASP, RPS19BP1, MYL6, UBXN1, NDUFB7, B4GALT1, RECK, SVIP, NMI, PCYOX1, SYNGR2, GMNN, TRAM1, PGM1, JTB, DIXDC1, SEMA3B, SET, GPC1, SMS, TES, PSMB8, RARG, SAMD11, UACA, CBX5, RPL23A, CWC22, CREG1, LSR, LDHB, DDX3Y, LAYN, DKK3, TSPYL1, CAV2, CLPTM1L, NSA2, RPL8, ITGA3, KCTD20, HIGD2A, IFITM3, EIF4G2, PDHB, NACA, CHID1, BRI3, PRDX2, PAIP2, TMUB1, KCTD12, WWC2, RFTN1, TMED2, RPS15A, ARL8B, CIRBP, KIF1C, SMAD3, COX15, HLA-E, FAT4, KRT19, PRIM2, STK38, S100A16, STK38L, MYC, MVB12A, MYDGF, SSH1, ADM, RBM3, GTF3C6, CALR, ADAMTS2, GPAM, AMPH, THY1, P4HB, TOMM20, CHD3, H2AJ, RNF130, IDH1, ACACB, STK25, OCIAD2, ATRAID, CCDC68, ISM1, SERPING1, CYBA, PFDN1, AOPEP, PCGF5, CNPY2, SH3BGRL, PLAU, GYPC, PROCR, IBTK, MRFAP1, PLEKHO1, LY96, AFF4, MAFB, CBX1, SESN1, BEST1, SEC13, PDLIM3, RPS2, MYO1E, S100A11, TIMM17A, CD44, PTPRG, WWTR1, TSLIG3A, COX14, PPP1R18, SLC39A10, ARFRP1, DAD1, CYBRD1, LRRC41, STMP1, PTTG1, HEBP2, BCL7B, SEC31A, GNAI2, PABPC4, TOMM7, PCSK1, YIPF5, UTRN, TCF3, ABHD14B, RBIS, TMEM45A, CNIH1, FAM89B, MAGED2, TNFRSF21, KRT16, PLEKHA1, NDST1, HEXA, LUM, SETMAR, SPECC1, MT-ND2, CDCA7L, MRPL34, HCCS, GFUS, SAA1, BAZ1B, NDUFAF3, CCBE1, EVA1A, COX5B, ROGDI, UBA52, DCBLD1, OXTR, DYNC1LI1, RPL9, SLC25A5, IGFBP4, ALCAM, RBFOX2, CEMIP, NDUFA3, EPG5, BOC, MFAP2, SRPX2, SEC11A, TERF2IP, FTSJ1, TCEAL4, COTL1, SKP1, TXNDC15, DUSP23, ECHDC2, TWIST1, ATRX, ARL2, HK2, PLPP3, ACTC1, TMEM171, RBX1, MT-ND4L, SMIM29, ITGBL1, RASSF4, CRIPT, MFAP4, TCF7, ERI3, LMAN1, ATN1, TDG, UGDH, TBCB, RASSF8, MICOS13, TGM2, CLIP3, LOXL2, CSTA, IL10RB, DNAJC6, UST, RHOQ, RPL35A, RNF207, COX7C, CTXN1, BPI, PODNL1, RPL15, P2RY6, CCDC102A, CHST12, UBXN4, ERG28, MEST, TBCA, RPS16, KLF7, SLC5A3, PAQR7, SLC40A1, SRP9, EDIL3, ESD, RAB31, MYL6B, FAT1, TBL1X, TCF4, LRRK1, HES1, RCN1, SEC23A, MRPL54, FBLIM1, POLR2L, AHNAK, ERCC1, PRKAR1A, IFNGR1, ITGAV, CADM1, SMDT1, DEK, RHOD, EMB, MLF2, RALBP1, COL8A1, PLS3, PDE1C, PENK, CD151, COPZ2, ARFIP2, MGST1, ARPC2, LNPK, RETREG1, SSBP4, ANKRD1, SPOP, APPL2, TMA16, CDC42EP5, PCDH9, ZCCHC24, COL4A2, KLHDC3, BNIP3L, PSME1, USP48, RPL10, IGBP1, NMT2, RPS12, IGF1, TMED9, CDC42EP2, SNX18, CASP4, ZZZ3, EBF1, SDC2, GPX8, ID2, RPS27A, ATP1B1, NSD1, TNFSF12, NUPR1, FGF1, CD302, SNX7, MID1, IMPA2, PIR, EPAS1, NOP53, ACTN1, S100A10, GTF2I, PRDX1, SNCAIP, SOD2, PRPS1, KDM1A, PIEZO2, LSM1, ATXN2, SVIL, PSME2, COPS6, DENR, ATP5ME, CDC42SE1, SHB, RRAGA, CETN2, TM2D1, OST4, INKA2, TMEM214, HSPB1, RAB32, FIS1, TMEM208, THBS2, RAB3B, CLIP1, CHPF2, SCFD1, IMPDH2, SLC6A8, NRG1, NDUFA2, SH3GLB2, EHD1, RTN4, AP2S1, CD82, KANK1, IL6ST, NFIL3, MZT2A, TUBA1C, CD74, KRT10, NCOR2, DYNC1H1, IFI6, ATP6V1D, LIMS2, TTLL7, ZFP36L1, TMEM245, PHACTR2, COL3A1, SQOR, HNRNPA2B1, CYB561A3, VDR, BLVRA, SVBP, TCEAL1, ISOC2, PLEKHA4, SUMO3, ASNS, AP2M1, IFITM10, TP53I3, H2AC25, TRIP10, CBR3, CADM3, GM2A, CAPN2, IRF2BP2, SNU13, NUDT4, THUMPD2, NEK7, S100A6, RB1CC1, FAP, PER1, GBA1, BID, BCKDK, SKIL, FILIP1L, MAP1A, MAP2K3, VCL, SLFN5, ATP5F1E, UBE2S, SDC4, LDB2, TIAL1, PGLS, NKTR, XYLT1, IRAG1, MBNL1, USP5, ITGA11, PPP1R12B, LAMP2, CANX, RPS9, PLXNA4, GAS1, MRPL40, PHLDB1, MTFR1L, YWHAZ, PRSS23, DYNLT1, ARHGAP23, TTC3, CHPF, LSM4, NT5DC2, ARHGEF19, C8orf82, MUC1, COX6B1, MYL9, TMEM42, DBI, PSMB7, CUEDC2, APOLD1, STX5, DLX2, LGR4, SMIM3, PRRX2, JPT1, TUBB2A, LIMS1, ATF4, RPL38, BCAP31, GPX3, COL11A1, OARD1, CLMP, MEDAG, SZRD1, COX8A, PLEKHG5, GNB1, IL32, GSTM3, FRZB, EIF3E, PPP1R14B, LGALS1, SKA2, EIF2AK4, SMARCD2, NNMT, BAMBI, METAP2, ILF2, GCC2, MAP4K4, PMF1, DCXR, SCAF11, SWI5, VEGFA, TSEN34, ANXA1, MTHFD2, KPNA2, EEF1B2, IGFBP3, SRD5A3, NFYB, ACTR2, SPON1, FGF7, IGF2R, IFT57, PARP3, MRPL52, RPLP1, PCDH18, DDX52, PTPN11, P3H4, PPP2R1A, PMP22, VPS29, CALM2, CAPZA2, CD68, ACTR1B, MYL12A, FERMT2, RCAN2, CDC27, TBC1D16, ARF5, CAVIN1, LTBR, TRIB2, KIF5B, STAT2, LYRM4, ZBED11, CAPNS1, PAGE2, SNX17, ITGB8, PPFIBP1, GALNT1, ZYX, COPS8, MYBL1, RWDD1, SH2D4A, KCNMA1, RNF145, SELENBP1, CPNE1, RAD21, RFLNB, CDH3, NRAS, RIT1, LSP1, PHETA2, MTAP, PRSS12, FNBP1, PET100, JADE1, ARID4B, RPS8, EPS8, SETD5, EVL, SCD, TRIM59, CD24, CCN2, DMAC1, NHP2, PSMB4, GOLGA4, SRSF7, PSAT1, SH3PXD2A, COMMD7, CCDC107, TMF1, NUDC, C1orf56, LAGE3, TIMP2, TNS2, HSPB7, SYNC, ERAP2, SFPQ, DDX1, RRAS2, BACE2, LSM5, GPC4, LIAS, CNN3, MVP, RGS10, HLA-B, SPATA20, MGLL, NME1, TALDO1, TXN2, PLXND1, LMO4, PARVA, KCNK15, MYL5, EPHX1, TSPO, B3GALT2, RPS4Y1, KATNAL1, FSTL3, PRKCA, RAB11B, FBL, TMEM160, ADAM9, FAM89A, MAP4K5, HRH1, LHFPL6, STEAP1, LTBP3, FBXO32, ALG14, PXDN, TAFA5, REX1BD, KMT2E, OXLD1, IL33R, EFEMP1, SPTBN1, PAIP1, SLC25A6, SMC3, CLTA, FHL3, PTGIS, PSMB9, SLC25A4, TMEM100, NDUFB8, BCL7C, MMD, IAH1, FUS, RAB13, ABCA8, POSTN, FMOD, STARD7, SAMD9L, GDF15, CTNNAL1, HRCT1, SMTN, GNPDA1, ASAH1, GSTP1, FIBIN, ACVR2A, MAP7D1, SFRP1, TEAD2, ECM2, NEGR1, FOXC2, MYO1B, BST1, JAZF1, SELENOK, NLRP1, RPL4, TMEM119, SEL1L2, NAMPT, SRGAP1, CXXC5, TAF1D, COL1A2, CLU, CD99, GLIS3, PLAGL1, EEF1A1, VAMP5, ANGPT1, FHL2, RPL39, EFEMP2, HDIP1, METRN, CTNNBIP1, PTTG1IP, PDLIM7, HIPK2, JUNB, RNASEH2C, RPS5, RIPOR2, SCCPDH, IMP3, FTH1, P3H3, MIEN1, BDNF, RASD1, ATP5PD, ABCC3, GDI1, SGCD, PKM, GOPC, SPTAN1, RCAN1, RHOC, DNMT3A, ANKRD13A, OLR1, RNF19A, KDELR2, NFE2L1, IL18R1, RPS3, STOM, MXD4, GLIS2, NDUFB5, ATP5F1D, FBXO42, LARP6, NPC2, EIF4E2, RPS14, PARP14, UBE2H, OAT, VCAM1, TMEM98, GADD45B, HNRNPM, LARP7, DYNLL1, CITED2, ACTA2, SIPA1L1, DLGAP4, CEP170, UQCRH, SCPEP1, CDC42EP1, PFN2, ARHGEF17, EIF2S2, TJP2, ELOVL5, SKIC3, PGM3, SMYD2, USP1, CCM2, MDK, RBM25, SERPINF1, GPRC5A, SUB1, MXI1, ZNF593, CCNB1IP1, CFD, SYNE1, TPGS2, RHOB, USO1, RPS18, TUBB4B, SORT1, CIDEC, SAMHD1, NOP10, TRIP11, RPS11, OXA1L, SLC2A4RG, REST, RPLP0, ARPC3, LMAN2, RHOBTB3, CHMP3, LSM14A, SLC20A1, RPS13, GCSH, UGCG, TIMP1, AAK1, STX10, NRP1, MORF4L1, SRP72, LAMP1, PYCARD, JOSD2, NIBAN2, FGF5, TGFBI, ZNF33A, PML, SPATS2, C12orf57, TLE4, RUNX1T1, CD59, MN1, LDOC1, ARPC4, CDK6, IGFBP5, TMED4, GLUL, G0S2, NPM1, CDC42, LTBP4, IL6, ANAPC15, TAGLN2, TMOD3, TAGLN, LAPTM4A, ENG, H2AZ1, HMGN2, RPL32, LGALS3BP, JAK1, SEC61B, GLT8D1, CXCL8, KLC1, CLEC11A, WDR1, ZNF428, EIF2AK1, SSR4, S1PR2, FGF2, MYOF, CCN1, PEAK1, PSAP, FNDC3B, H6PD, DSTN, COPG1, POLR2F, MT2A, C11orf96, MASP1, VEGFC, AARD, CMTM8, PDLIM4, ANP32B, PLEC, SNX6, DIAPH3, RPL6, PEAR1, PWP1, DNMT1, KCNJ8, CTNNA1, ADH1B, ANXA11, PDK4, SDCBP, LETMD1, CLCN4, ADAMTSL4, PBRM1, CNP, EMC3, RIC8A, CREB3, YWHAH, LPP, NRBP1, PLK2, CYB5D2, MEF2A, OPTN, MSRB3, CALM3, KRT14, MMP2, NDUFA11, PEF1, PPP1CA, KLF2, RXRA, SF3B6, C1GALT1, NDUFS8, FLNB, RAP2A, RIN2, CDH2, PDGFC, GNG5, MT1M, COL4A4, TMEM158, ENAH, NF2, FYRD1, FNDC1, YWHAE, DLX5, BCAR1, RPS7, FASTK, PDE1A, AJUBA, C6orf132, ZEB1, FNIP2, YIPF2, CREB3L1, PHLDA2, SPEG, EPHB6, ARHGAP18, HAPLN1, HSBP1, PCBP2, CEBPD, RPL26, IFITM2, PPDPF, CIB1, ANKRD28, RNF144A, SULF1, TKT, CNN2, VCAN, FKBP8, CFH, PDGFRA, PHPT1, MORN2, BTG1, HACD1, PRDX5, ARL3, ORAI2, FOS, GGT5, SURF1, MARCKS, HSPA5, YBX1, ANTXR1, NBPF14, CPM, PDLIM1, TMEM64, JAGN1, PTGFRN, C1orf122, MORC4, IVNS1ABP, FOXP1, PPP4C, CDH13, RAB29, PTMA, COPS4, FOXO3, POLR2J, MORF4L2, TCEAL9, IDH2, ERGIC3, PTGFR, CDK14, FYN, GTF2H5, MAGED1, QSOX1, HSP90B1, ADH5, TP53BP1, AP1S1, MAGI1, SERPINH1, TLN1, DYNC2I2, PSMB10, ANPEP, SLC25A36, YIF1A, APPL1, TIMP4, MT-CO3, DUSP14, MED8, SYT1, TMEM230, RPL3, FABP4, PTN, ELOC, LSM8, RSL1D1, PITPNC1, NDRG1, CRIM1, ANAPC16, PRRX1, VSIR, AIG1, CAPG, MRPS25, C1orf21, GPNMB

Column: DataSheet2.xlsx-Pre_vs_post_adipogenesis-Unnamed_8
Caption: Click here for additional data file
Genes (213): MGLL, BGN, CERCAM, TINAGL1, SAMD9L, POSTN, SLC39A10, OLFML3, LTBP2, CD82, CFD, ISOC2, SMS, GLUL, PTGIR, STK17A, C12orf75, MICAL2, CREG1, CCDC80, FTH1, TCEAL3, HDGF, ARPC1B, FHL2, GPX1, RAB34, PHLDA2, PLK2, EMP3, NPR3, SH2D4A, GARRE1, KRT18, ENAH, GBP3, GRN, SERINC2, LGALS1, SYNJ2, APOE, WSB2, PRSS23, TIMP1, CRIP1, IGFBP4, TRIOBP, NUTF2, FAP, HPCAL1, MDK, ANKRD1, TSPO, S100A10, DCXR, DRAM1, GALNT5, FBLIM1, GAS1, PEAR1, APOD, SORBS3, LEPROT, BCAT1, CXXC5, THY1, SAA1, MOK, RPS19, SEMA5A, IGFBP6, KCNE4, TMPO, KDELR2, CST3, SCN9A, ADIRF, CCND1, KCNMA1, SPARC, IGFBP2, SLC12A8, LMO7, ADAM12, ACTB, COX4I1, NNMT, RHOQ, PROS1, COL1A2, ANXA1, S100A16, TNFRSF11B, PAPPA, SCUBE3, PCBP4, RPS5, MEST, CPM, NRG1, IL32, EFEMP2, AXL, NUPR1, MORF4L2, TMEM158, OXTR, PDK4, LAMTOR5, ELN, MT1X, PPP1R14B, FGF1, MT-ND4L, TPP1, RPL19, EMB, ZBTB16, CTNNAL1, MAZ, MT-CO1, CXCL12, LUM, INSIG1, PDGFRB, LIMA1, HEG1, ARPC2, CDK2AP1, RHOC, KDELR3, COL8A1, S100A6, FGF7, FABP4, CAVIN1, CD99, DIAPH3, PTN, CRABP2, PFDN5, KRT8, TNFRSF12A, AHNAK, IER3, OCIAD2, BEX3, SPTSSA, THUMPD2, KRT14, ARHGAP29, G0S2, ARHGAP18, RPL23, APELA, FSCN1, CHMP1B, COL1A1, PLIN3, TGFB1I1, SERPINE1, TCEAL4, TPD52L1, SERPINH1, FRMD4A, IGFBP3, VMO1, PLPP3, MAP4K5, EIF1, PRR16, LEPR, SORBS1, IL1R1, CLIC1, S100A13, TM4SF4, CDC42EP1, ACTN4, CAVIN3, CRISPLD2, SF3A2, TMSB4X, LOXL1, FLNC, NPC2, CCL2, ACTG1, VIM, CKAP4, FGF2, SERPINE2, PSG4, SRPK1, NPLOC4, RAMP1, GPNMB, ENC1, PDE4D, NEXN, ARPC5, LOX, DSP, PSME2, DKK3, FKBP5, SH3BGRL3, ATP8B1, DCBLD1, PTPN14, S100A11, HTRA1, PGK1
